Paper: PMC10357661
Gene lists read by software from the paper's tables and supplementary files (Rummagene). Names were converted to human gene symbols, whatever the organism studied; row order is not kept.

Column: 12877_2023_Article_4103.pdf-1-Gene
Genes (5): THOC5, GALNT2, CAMLG, SAMD11, SPINDOC
